Paper: PMC5840507
Source: Rummagene, which extracts columns of genes from supplementary tables. Genes are given as human symbols even where the study used another organism, and not in the table's order.

Column: mmc4.xlsx-Sheet1-Unnamed_2
Caption: Table E11
Genes (23): ACTL9, EMSY, IL6R, KIF3A, ETS1, PPP2R3C, INPP5D, ZBTB10, TNXB, ZNF365, OVOL1, IL7R, CD207, ZNF652, RTEL1, PGS1, PRR5L, IL2RA, IL21, STAT3, TRAF3, CLEC16A, IL22

Column: mmc4.xlsx-Sheet1-Unnamed_12
Caption: Table E11
Genes (22): RTEL1, TRAF3, PPP2R3C, PRR5L, STAT3, ZNF652, ETS1, PGS1, ACTL9, ZNF365, IL21, KIF3A, IL22, CLEC16A, INPP5D, IL6R, IL2RA, EMSY, OVOL1, IL7R, TNXB, CD207
